Source: Rummagene, which extracts columns of genes from supplementary tables. Genes are given as human symbols even where the study used another organism, and not in the table's order.

Genes (27): CASP8, CCND1, CDKN2A, CYLD, E2F1, EGFR, EP300, FADD, FAT1, FGFR1, KMT2D, LRP1B, MUC16, MYC, NFE2L2, NOTCH1, PIK3CA, PIK3CB, PTEN, RB1, SYNE1, TP53, TP63, TRAF3, USH2A, ZFHX4, ZNF750
Column: fmolb-08-677900.nxml--Gene
Caption: NFE2L2, STK11, HRAS, PIK3R1, TP63 and FAT1 were isolated to the recurrence group only (**Table 2**)  Most frequent mutations identified in patients with HPV positive OPSCC who developed recurrence and/or metastasisTSC2BRIP1NBNTACC3NGE2L2STK11HRASPIK3R1TP63FAT 1

Genes (8): BRIP1, HRAS, NBN, PIK3R1, STK11, TACC3, TP63, TSC2
Column: fmolb-08-677900.nxml--Mutations_detected_in_recurrence_group

Paper: PMC8262095
